Gene lists read by software from the paper's tables and supplementary files (Rummagene). Names were converted to human gene symbols, whatever the organism studied; row order is not kept.

Genes (25): C1QA, C1QB, C1QC, CD69, CDK1, CFTR, COL6A1, CTRB2, ESAM, GCG, GHRL, IAPP, INS, KIT, MKI67, MUC5B, PDGFRB, PLVAP, PPY, PRSS1, PRSS2, REG1A, RGS5, SST, VWF
Column: media-1.xlsx-ST2_Established_Marker_Genes-Supplemental_Table_2_Established_marker_genes_for_pancreatic_islet_cell_types; media-1.xlsx-ST2_Established_Marker_Genes-Unnamed_1
Caption: We downloaded single cell RNA-seq (scRNA-seq) data from 67 donors available in PANC-DB (**Supplementary Table 1**)

Genes (533): A2M, ABCA1, ACP5, ACVRL1, ADAM28, ADAMTS4, ADCYAP1, ADGRF5, ADGRL4, ADIRF, ADM, AEBP1, AFAP1L1, AHNAK, AIF1, ALB, ALDH1A3, ALDOB, ALOX5AP, AMBP, AMY2A, AMY2B, ANGPTL4, ANPEP, ANXA1, ANXA3, ANXA4, APLP1, APOC1, APOD, APOE, APOH, APOLD1, AQP1, ARHGAP29, ARHGDIB, ARID5A, ARL4C, ARRB2, AZGP1, BASP1, BCL2L11, BCL6B, BGN, BID, BIRC3, BST2, C11orf96, C1QA, C1QB, C1QC, C1QL1, C1R, C1S, C3, C5AR1, C7, CALCRL, CALD1, CALY, CAPG, CAV1, CAV2, CAVIN1, CAVIN3, CCDC80, CCL2, CCL3, CCN1, CCN2, CCND1, CD109, CD14, CD34, CD37, CD74, CD83, CD86, CD93, CDC42EP1, CDH11, CEL, CELA2A, CELA2B, CELA3A, CELA3B, CELF2, CFB, CFD, CFTR, CHSY1, CLDN1, CLDN10, CLDN5, CLEC14A, CLEC2B, CLEC7A, CLIC4, CLPS, CNN3, CNTN1, COL15A1, COL18A1, COL1A1, COL1A2, COL3A1, COL4A1, COL4A2, COL6A1, COL6A2, COL6A3, COLEC11, COXFA4L2, CPA1, CPA2, CPB1, CPVL, CREB5, CRIM1, CRISPLD2, CRLF1, CRYAB, CRYBA2, CSF2RA, CSGALNACT2, CSRP2, CTRB1, CTRB2, CTRC, CTRL, CTSC, CTSH, CTSS, CUZD1, CXADR, CXCL1, CXCL16, CXCL2, CXCL3, CXCL8, CXCR4, CYBB, CYGB, CYP1B1, DAB2, DCN, DDIT4, DEFB1, DLK1, DOCK4, DOCK9, DPT, DUSP6, DYRK3, ECSCR, EDN1, EDNRA, EDNRB, EFNA1, EFNB1, ELK3, EMCN, EMP1, EMP2, EMP3, ENG, ERG, ESAM, ESM1, ETS2, EVA1B, EVI2B, F10, F2R, F2RL3, FABP5, FAM43A, FBLN1, FCER1G, FCGR2A, FCN3, FGF2, FGFBP1, FGL1, FGL2, FILIP1L, FLNA, FLT1, FN1, FOSL2, FRMD6, FSCN1, FSTL1, FUCA1, FXYD3, FXYD5, G0S2, GAD2, GATM, GC, GCG, GDF15, GEM, GM2A, GMFG, GNG11, GNPTAB, GP2, GPNMB, GPR183, GPRC5B, GRK5, GSTA1, GSTA2, GYPC, HADH, HBEGF, HCST, HES1, HES4, HHEX, HLA-DMA, HLA-DMB, HLA-DPA1, HLA-DPB1, HLA-DQA1, HLA-DQB1, HLA-DRA, HLA-DRB1, HLA-DRB5, HMOX1, HSPB6, HSPG2, HTRA1, HYAL2, IAPP, ICAM1, ICAM2, ID1, ID3, IFI16, IFI27, IFI30, IFITM10, IFITM2, IGFBP4, IGFBP5, IGFBP6, IGSF6, IL1B, IL1R1, IL32, INHBA, INHBB, INS, IRX2, ISG15, ISG20, ITGAX, ITGB2, ITM2A, ITPKB, JARID2, JCAD, JUP, KCNE4, KDR, KIT, KITLG, KLF2, KLK1, KRT19, KRT7, LAMA4, LAMC2, LAPTM5, LAYN, LCN2, LCP1, LGALS1, LGALS2, LGALS4, LHFPL6, LIF, LIPA, LITAF, LMO2, LPAR6, LRP1, LSP1, LTBP1, LUM, LUZP1, LXN, LY6H, LYN, LYZ, MAFF, MALL, MARCKSL1, MCAM, MEDAG, MEF2C, MFGE8, MGLL, MGP, MGST1, MMP14, MMP2, MMP7, MS4A7, MSC, MSN, MSR1, MT1G, MT1H, MUC13, MUC6, MYL9, MYO9B, NBL1, NCEH1, NEDD9, NEURL3, NHERF2, NID1, NINJ1, NNMT, NPW, NPY, NR4A2, NRP2, OGFRL1, OLFM4, OLR1, ONECUT2, OSBPL10, PALLD, PALM2AKAP2, PAX6, PCDH1, PCDH17, PCOLCE, PCSK1, PCSK2, PDCL, PDE4B, PDGFRB, PDIA2, PDLIM3, PDLIM4, PDZK1IP1, PECAM1, PEG10, PGF, PHACTR1, PID1, PLA2G1B, PLA2G7, PLAC9, PLAUR, PLEK, PLEKHG1, PLEKHO1, PLIN2, PLIN3, PLK2, PLPP1, PLPP2, PLPP3, PLS3, PLVAP, PLXDC2, PMEPA1, PMP22, PNLIP, PNLIPRP1, PNP, PODXL, PPIC, PPIF, PPP1R1A, PPY, PRDM1, PRKCH, PRRX1, PRSS1, PRSS2, PRSS3, PRSS8, PTGDS, PTGS2, PTPN12, PTPRB, PTPRC, PTPRE, PTPRM, PXDN, RAB31, RAB34, RAB3B, RAMP1, RAMP2, RAPGEF1, RAPGEF5, RARRES2, RBP4, RBP7, RCN3, REG1A, REG1B, REG3A, REG3G, RESF1, RFLNB, RGCC, RGS1, RGS10, RGS2, RGS5, RIPOR1, RNASE1, RND3, RUNX1, RUNX3, S100A14, S100A16, S100A4, S100A9, S1PR1, SAMSN1, SASH1, SDC4, SDS, SEMA6B, SERINC2, SERPINA1, SERPINA3, SERPINA5, SERPINE1, SERPINE2, SERPINF1, SERPING1, SERPINI2, SFRP2, SGK1, SH3BP5, SHISAL2B, SIN3B, SLC22A17, SLC43A2, SLC4A4, SLPI, SMAD1, SMIM24, SMIM3, SOCS3, SOD3, SOX17, SOX18, SPARC, SPARCL1, SPHK1, SPI1, SPINK1, SPON2, SPP1, SPRY1, SRGN, SST, SSX2IP, ST14, STAB1, STC1, STK17A, STOM, STX11, SULF2, SWAP70, SYCN, TAGLN, TAMALIN, TBX2, TBX3, TCF4, TCIM, TFPI, TFPI2, TGFB1, TGFBI, TGFBR2, TGM2, THBD, THBS1, THBS2, TIE1, TIMP3, TINAGL1, TIPE1, TM4SF18, TM4SF4, TMEM176A, TMEM176B, TMEM255B, TMEM265, TNFAIP6, TNFRSF1B, TNFRSF4, TNFSF10, TP53I11, TPM2, TPSAB1, TPSB2, TSPAN14, TSPAN15, TSPAN8, TUBB6, TYMP, TYROBP, UCHL1, UNC5B, UPP1, VASN, VCAM1, VGF, VMO1, VWF, WFDC2, WIPF1, WWTR1, ZEB1, ZEB2, ZNF331
Column: media-1.xlsx-ST3_Cell_Type_Marker_Genes-Unnamed_1
Caption: We downloaded single cell RNA-seq (scRNA-seq) data from 67 donors available in PANC-DB (**Supplementary Table 1**)

Genes (138): ADAMTS4, ADCY3, ADIRF, AEBP1, AGR2, AKR1C3, ANXA1, APOD, ARHGAP11A, ASS1, BIRC5, BRCA2, C19orf33, C7, CCDC80, CCNB1, CCNB2, CDCA8, CDK1, CDKN2D, CDKN3, CEACAM6, CEACAM7, CENPF, CENPH, CENPN, CENPU, CENPW, CFD, CKAP2, CKS1B, CKS2, COL1A1, COL1A2, COL6A3, COXFA4L2, COXFA4L3, CRLF1, CSRP2, CTHRC1, CYP1B1, DCN, DPT, DTYMK, DUOX2, DUOXA2, DUT, ECT2, EFHD1, EGR1, F2R, FABP4, FBLN1, FBLN5, FN1, FOXM1, FXYD3, GMNN, GSTA1, H2AC11, H3C2, H3C4, HGF, HMGB2, HMMR, HTRA1, IFI27, IGFBP3, IGFBP6, IL11, INHBA, KIF20B, LGALS2, LRP1, LUM, LY6E, LYZ, MAD2L1, MAFB, MCAM, MEDAG, MFAP4, MGST1, MKI67, MMP14, MMP2, MUC1, NDC80, NNMT, NUSAP1, OAF, PBK, PCLAF, PCNA, PCOLCE, PDE4B, PDK4, PI3, PIGR, PRC1, PRRX1, PTGDS, PTGS2, PTTG1, RACGAP1, RAMP1, RARRES2, REG1A, RGS5, S100A13, S100A16, S100A4, SCGB3A1, SERPINE2, SFRP2, SMC4, SPINK1, SPOCK1, SPON2, SRPX, SYNM, SYT8, TACC3, TFF1, TFF2, TFF3, TFPI2, THBS2, TMPO, TNFAIP6, TOP2A, TPX2, TYMS, UBE2C, UBE2T, VCAN, ZFP36L2, ZG16B
Column: media-1.xlsx-ST4_Sub-Type_Marker_Genes-Unnamed_1
Caption: We downloaded single cell RNA-seq (scRNA-seq) data from 67 donors available in PANC-DB (**Supplementary Table 1**)

Genes (65): ACHE, ADAMTS5, AGAP4, ANKRD44, ARSL, ASCL2, CASP7, CBLB, CFAP210, CHD5, CLTRN, COASY, CRTC2, CTNNAL1, CXCL1, DKK3, EIF1AY, EML6, FKBP11, FKBP14, FNDC9, FSTL4, FTSJ3, GOLT1A, HCN4, ITGA10, KIF19, MAP2K3, MGAT4C, MPST, MPZL3, NRP1, NSG1, OPLAH, OSBPL1A, PCDH10, PCDHB3, PDLIM2, PFKFB3, PPP1R1A, PPRC1, PROC, PTCH2, RINT1, ROR2, RPS4Y1, S100A14, SLC31A1, SLC35A2, SLC4A4, SLCO5A1, SRSF3, STOM, SYT1, TAMALIN, TBC1D9, THUMPD2, TMED6, TNFRSF11B, TNFRSF18, TNK2, TRA2A, TSHR, UNC5B, WNT3
Column: media-1.xlsx-ST5_T2D_Differential_Expression-Unnamed_1
Caption: We downloaded single cell RNA-seq (scRNA-seq) data from 67 donors available in PANC-DB (**Supplementary Table 1**)

Genes (1583): AAMP, AAR2, ABCA1, ABCB10, ABCB4, ABCC9, ABCF1, ACAD10, ACADVL, ACAP2, ACIN1, ACSL4, ACSL6, ACVR2A, ADAM15, ADAMTSL2, ADD3, ADM, ADPRS, AFG2B, AFTPH, AHCYL1, AHDC1, AIMP1, AK4, AK9, AKAP12, AKAP9, AKR1A1, AKR7A2, AKT2, ALCAM, ALG10B, ALKBH8, ALS2, AMMECR1, ANAPC5, ANK3, ANKHD1, ANKRA2, ANKRD12, ANKRD37, ANKS1B, ANLN, ANP32E, ANXA3, AP1S2, AP2B1, AP3B1, APIP, APLP1, APLP2, APOH, APPBP2, AQP3, AREL1, ARFGEF1, ARFGEF3, ARHGAP11A, ARHGAP12, ARHGAP5, ARHGEF12, ARHGEF40, ARID1A, ARID1B, ARID4A, ARID4B, ARIH2, ARL14EP, ARL6IP1, ARL6IP5, ARL8B, ARRDC3, ARSA, ARV1, ARX, ASAH1, ASB4, ASB9, ASCL1, ASCL2, ASF1A, ASGR1, ASH1L, ASPM, ASXL1, ASXL3, ATAD2B, ATE1, ATF3, ATF6, ATG12, ATN1, ATOSA, ATP1A3, ATP1B3, ATP2A2, ATP5MC1, ATP5MC3, ATP5MJ, ATP5PO, ATP6V0C, ATP6V0E1, ATP6V1F, ATP9A, ATXN7L3, B2M, BAALC, BAG1, BAP1, BAZ1A, BAZ2A, BAZ2B, BBX, BCAM, BCAT2, BCCIP, BCDIN3D, BCL3, BCL6, BCOR, BDP1, BET1, BIRC3, BIRC5, BLOC1S6, BLTP3A, BLZF1, BMF, BMP5, BMPR2, BNIP3, BOC, BORCS7, BRCA2, BRD10, BRD2, BRD3, BRD8, BRIX1, BRPF1, BSG, BTG2, BTN2A1, BTN3A2, BTRC, BUD23, C10orf88, C12orf60, C12orf75, C18orf21, C19orf18, C1QBP, C1orf53, C2CD5, C2orf69, C3orf62, C6orf47, C6orf62, C9orf85, CA11, CA8, CACYBP, CALM2, CAMK2D, CAPS, CARM1, CASP4, CASP7, CASP8AP2, CAVIN3, CBLN4, CBR4, CBX4, CCDC12, CCDC125, CCDC137, CCDC14, CCDC144A, CCDC152, CCDC167, CCDC186, CCDC74A, CCDC88A, CCDC93, CCNA2, CCNB1, CCNB2, CCND3, CCNL1, CCT4, CD24, CD274, CD320, CD40, CD44, CD47, CD59, CD74, CD82, CDC20, CDC27, CDCA5, CDCA8, CDK1, CDK17, CDK19, CDK7, CDKN2A, CDKN2C, CDKN2D, CDKN3, CDON, CELSR3, CENPE, CENPF, CENPX, CEP162, CEP170, CEP290, CEP350, CETN3, CFL2, CHAC1, CHCHD10, CHCHD2, CHD4, CHD5, CHD6, CHD9, CHGB, CHID1, CHORDC1, CIMAP1B, CISD2, CITED1, CKAP2, CKAP2L, CKS2, CLDN12, CLDN3, CLHC1, CLIP3, CLK2, CLSTN1, CLSTN3, CLTC, CLTRN, CLU, CMTM4, CNIH1, CNIH2, CNN3, CNOT1, CNOT2, CNP, CNPY2, CNTNAP5, COL6A1, COMMD7, COP1, COPB1, COPB2, COX14, COX5A, COX8A, COXFA4, CPA1, CPNE4, CPSF2, CRB3, CREB1, CREBBP, CREBRF, CRELD2, CRIM1, CRNKL1, CRTC2, CRYAB, CS, CSNK1A1, CSNK1D, CSTF2T, CSTF3, CTC1, CTCF, CTNNBL1, CTSL, CTSO, CTSS, CTTNBP2, CTTNBP2NL, CYB561D1, CYB5A, CYB5D2, CYTH2, CYYR1, DAP, DBF4, DBI, DCAF1, DCAF5, DCLRE1C, DCTN3, DCUN1D1, DDC, DDIT4, DDX17, DDX24, DDX31, DDX39A, DDX3X, DDX46, DDX5, DDX55, DDX59, DDX60, DDX60L, DENND11, DENND4A, DEPDC1, DESI1, DET1, DFFA, DGCR2, DGCR6L, DGKH, DHCR24, DHRS1, DHX15, DIRAS3, DKK3, DLG2, DLGAP5, DLK1, DNAJA1, DNAJB9, DNAJC22, DNAJC7, DNMT1, DNTTIP2, DOP1A, DPEP1, DPH2, DPH6, DPY19L3, DPYSL3, DTD2, DTNB, DUSP1, DUSP6, DVL3, DYNC1I2, DYNC2LI1, DYRK1A, E2F5, EBPL, ECEL1, ECHDC2, ECT2, EDEM2, EDIL3, EEF1A1, EEF1AKMT2, EEF1B2, EFNB3, EFTUD2, EGFL7, EHF, EIF2A, EIF2AK2, EIF2B1, EIF2S3, EIF3B, EIF4G3, ELAPOR2, ELF1, ELF2, ELL, ELL2, ELP3, EMC10, EML6, EMSY, ENPP5, ENTPD3, ENTPD6, EOGT, EP300, EPAS1, EPS15, ERAP1, ERAP2, ERBIN, ERCC5, ERCC6L2, ERF, ERICH5, ERLN, ERN1, ESCO1, ESF1, ESRRG, ETV1, ETV6, ETV7, EXOC6, EXTL3, EYA3, FABP5, FAM168A, FAM174A, FAM193A, FAM229B, FASTKD3, FAU, FBLN7, FBXL16, FBXL2, FBXL5, FBXO22, FBXO28, FBXO38, FBXO44, FBXW7, FCGRT, FCHO2, FERRY3, FGD6, FGF14, FHDC1, FHL1, FICD, FIGN, FILIP1L, FIS1, FKBP11, FKBP14, FKBP4, FLOT1, FLT3LG, FMC1, FNDC3B, FNDC9, FNIP1, FOS, FOXM1, FOXO3, FOXP2, FOXP4, FRY, FTH1, FTL, FUCA1, FUS, FXR1, FXYD2, FZD3, GAB2, GABARAPL2, GABPA, GABRB3, GABRG2, GAD1, GADD45GIP1, GALNT10, GALNT7, GAMT, GAPDH, GAPVD1, GARRE1, GART, GAS2L3, GAST, GATC, GATM, GBA1, GBE1, GBP2, GC, GCAT, GCG, GCNT1, GCSH, GEMIN2, GEMIN7, GFPT1, GFUS, GGH, GGT7, GHRL, GIGYF2, GIN1, GINM1, GINS2, GLB1L2, GLE1, GLI4, GLRA3, GLRX, GLS, GM2A, GMEB1, GNB5, GNG12, GNG7, GNL3L, GNS, GOLGA2, GOLGA4, GORAB, GOT2, GPATCH11, GPBP1, GPC6, GPHA2, GPI, GPM6B, GRAMD1B, GRAMD4, GRIN2A, GRINA, GRN, GRWD1, GSE1, GTF2A1, GTF2H2, GTF2H2C, GTPBP4, GTSE1, GUCY1A1, GUF1, GXYLT1, H2AC19, H2AC25, H2AZ2, H3-3B, HADH, HAP1, HDAC1, HDAC7, HDLBP, HEBP1, HECA, HERPUD1, HES1, HHEX, HIF1A, HIPK2, HIVEP1, HIVEP2, HLA-A, HLA-B, HLA-C, HLA-E, HLA-F, HM13, HMBOX1, HMG20A, HMGB1, HMGB2, HMGN1, HMGN2, HMGN3, HMGXB4, HMMR, HNRNPA0, HNRNPA1, HNRNPC, HNRNPD, HNRNPF, HNRNPL, HNRNPM, HNRNPUL2, HOPX, HP1BP3, HPCA, HPS3, HPSE, HRK, HSD17B11, HSPA1A, HSPA2, HSPA5, HSPA6, HSPB6, HSPH1, HTATSF1, HYI, IAPP, IARS1, IBTK, ICAM1, ID1, ID2, IFIH1, IFIT3, IGSF1, IGSF10, IKBKB, IL13RA1, IL13RA2, IL18BP, IL6ST, INHBA, INO80B, INO80D, INS, INSR, INTS6, IRAK4, IRF1, IRF2, IRF2BPL, IRS1, ISL1, ISOC2, IST1, ISY1, ITCH, ITFG2, ITGAV, ITGB8, ITPR3, IWS1, JADE2, JAGN1, JAM3, JOSD2, JUN, JUNB, KANK1, KANSL1, KANSL3, KBTBD2, KBTBD6, KCNB1, KCNC3, KCNC4, KCNJ3, KCNJ6, KCNJ8, KCTD7, KCTD8, KCTD9, KDM3A, KDM3B, KDM4B, KDM6B, KIAA0040, KIAA0319, KIAA0586, KIF16B, KIF20B, KIF5B, KIZ, KLF10, KLF3, KLF5, KLHDC3, KLHL21, KLHL35, KLHL8, KNOP1, KPNA2, KPNA5, KRI1, KRT10, KRT17, L3MBTL1, LACC1, LACTB2, LAMP2, LARP6, LARP7, LBR, LCMT2, LCOR, LCORL, LDB1, LDHA, LDLR, LDLRAD3, LEMD3, LEPR, LGALS3BP, LGMN, LIAS, LIG4, LIMCH1, LLPH, LMCD1, LMNA, LMO4, LNPEP, LPP, LPXN, LRATD1, LRCH2, LRP6, LRRC10B, LRRC8A, LRRCC1, LRRTM3, LSG1, LUC7L3, LY6E, LY6H, LYST, MAB21L4, MAD2L1, MAD2L1BP, MAFK, MAGI1, MAGI3, MAN2B2, MAP1LC3A, MAP2, MAP3K4, MAP3K5, MAP3K8, MAPK7, MAPK8IP2, MARF1, MASTL, MAZ, MBD4, MBD6, MBTD1, MCMBP, MCRIP2, MCUB, MDFIC, MDK, MDM4, MED13, MED29, MED4, MED8, MEGF9, MEIS1, MEIS2, MESP1, METRN, METTL18, METTL4, MFSD11, MGST3, MICALL1, MID1, MIER3, MISFA, MITD1, MKI67, MLF1, MLLT3, MLLT6, MMAA, MMP24, MORF4L2, MPC2, MPHOSPH10, MPP1, MPPE1, MPST, MROH8, MRPL30, MRPL41, MSANTD4, MSI2, MSMB, MSN, MT1E, MT1F, MT1G, MT1X, MT2A, MTFP1, MTHFR, MTMR3, MTNAP1, MTR, MTRFR, MTUS1, MTX1, MUC12, MUC13, MYBBP1A, MYEF2, MYH10, MYO19, MYO9B, MZT1, MZT2A, N4BP2, NAA15, NAA16, NAA40, NADK, NAGA, NAMPT, NAPEPLD, NARS1, NAV1, NBDY, NCAM1, NCBP1, NCBP2, NCBP3, NCOA2, NCOA5, NCOA6, NCOA7, NCOR1, NDC80, NDRG1, NDST2, NDUFB10, NDUFC1, NEGR1, NELFE, NEMF, NEUROD1, NFE2L2, NFKB1, NFRKB, NGLY1, NHLRC3, NIPBL, NLRC5, NME2, NMT1, NOC3L, NOL8, NOMO1, NOSIP, NPAS2, NPAS3, NPC2, NPIPB5, NPNT, NPTN, NPY, NRP1, NSG1, NSRP1, NT5C2, NT5C3A, NTAN1, NTRK2, NUBP1, NUDC, NUF2, NUFIP2, NUP107, NUP35, NUP50, NUP62, NUP85, NUP93, NUSAP1, OAZ2, ODC1, OFD1, ONECUT2, OSTC, P4HB, PA2G4, PABPC1, PACRGL, PAFAH1B1, PAFAH1B2, PAIP2, PAK1, PALB2, PALS1, PANX2, PAPOLG, PAPPA2, PARD6A, PARN, PARP14, PARP4, PARP8, PARVB, PATJ, PATL1, PAX6, PBK, PBRM1, PBX1, PBX3, PCDH10, PCDHB11, PCDHB12, PCDHB16, PCDHB4, PCF11, PCNX4, PCSK2, PDCD4, PDE4B, PDIA5, PDK3, PDLIM1, PDLIM2, PDLIM4, PDP1, PDS5B, PDZD2, PEBP1, PEDS1, PELI1, PES1, PET100, PFDN5, PFKFB4, PGAP6, PGM2, PGM2L1, PHACTR1, PHACTR4, PHC1, PHF12, PHF21A, PHF23, PHF3, PHIP, PHLDA2, PHLPP2, PI4KB, PIAS3, PIAS4, PIGK, PIGM, PIGP, PIGZ, PIK3CA, PIM3, PISD, PJA2, PKDCC, PKIB, PLAAT4, PLAG1, PLBD2, PLCL2, PLD3, PLEKHA1, PLEKHA7, PLK2, PLOD2, PLPBP, PLSCR1, PLXNA2, PLXNB2, PMVK, PNISR, POC1B, POC5, POFUT3, POFUT4, POLD3, POLDIP3, POLR1C, POLR2A, POLR2J, PON2, POP7, POU2F1, PPIG, PPM1A, PPME1, PPP1CC, PPP1R1A, PPP2R2B, PPP2R5C, PPP3CA, PPRC1, PPT1, PPY, PRC1, PRCP, PRDX6, PREB, PRELID1, PRELID3B, PREPL, PRG4, PRICKLE2, PRIMPOL, PRKAA2, PRKAB2, PRKACB, PRKDC, PRMT2, PROX1, PRP4K, PRPF38A, PRPF40A, PRPF8, PRR12, PRRC2C, PRRG4, PRRT2, PRSS2, PSAP, PSMB7, PSMB8, PSMB9, PSMD14, PTCD2, PTGDS, PTK2B, PTMS, PTP4A3, PTPMT1, PTRHD1, PTTG1, PUDP, PUM3, PUS3, PUS7L, PYGB, QKI, QPCT, QSER1, QSOX1, QTRT2, RAB11FIP1, RAB18, RAB27A, RAB30, RAB7A, RAB8B, RACGAP1, RACK1, RAD21, RAD50, RAI1, RALGAPA2, RANBP2, RANBP3, RANGAP1, RAP1B, RAPGEF6, RARS1, RASA2, RASGRF1, RASSF1, RB1CC1, RBBP4, RBBP7, RBM12, RBM23, RBM25, RBM38, RBM39, RBM4, RBM41, RBM6, RBMX, RBPJ, RCAN1, RCAN2, REEP3, REEP5, RELCH, RER1, RFC1, RGCC, RGS17, RGS2, RGS4, RHEB, RIC1, RIC8B, RIF1, RIIAD1, RIOK3, RIPK1, RIPPLY2, RMDN1, RNF111, RNF146, RNF182, RNF213, RNF214, RNF24, RNF43, RNF7, RNMT, RO60, RPAP2, RPF1, RPF2, RPL11, RPL12, RPL13, RPL14, RPL19, RPL21, RPL22, RPL26, RPL3, RPL36AL, RPL37, RPL37A, RPL39, RPL5, RPL7L1, RPP14, RPP25, RPRD2, RPS12, RPS14, RPS18, RPS19, RPS23, RPS24, RPS27, RPS27A, RPS29, RPS3, RPS3A, RPS4X, RPS6, RPS9, RRAGA, RRP15, RSRP1, RTN4, RUNX1T1, RWDD1, RWDD4, RXRB, S100A11, S100A2, S100A6, S100PBP, SACS, SAFB, SAMD4A, SAMD5, SAMD8, SAMD9, SASH1, SAT1, SBNO1, SCAF11, SCAI, SCAND1, SCFD1, SCG2, SCMH1, SCML1, SCN2A, SCN3A, SCO1, SCPEP1, SCYL3, SDC4, SDF2L1, SEC16A, SEC22A, SEC22C, SEC24B, SEC31A, SEC31B, SEC61A2, SEC61B, SEC62, SECISBP2, SEL1L3, SELENON, SELENOW, SEMA4B, SENP1, SENP5, SENP6, SEPSECS, SEPTIN7, SEPTIN8, SERP1, SERP2, SERPINA1, SERPINI1, SERTAD3, SETBP1, SETMAR, SETX, SEZ6, SF3B1, SF3B5, SFPQ, SFT2D2, SGMS2, SGO1, SGO2, SGSH, SH2B3, SHARPIN, SHTN1, SIAE, SIM1, SIN3A, SIPA1L1, SIX4, SKIL, SKP1, SLC22A23, SLC25A33, SLC25A4, SLC30A1, SLC36A4, SLC38A1, SLC38A2, SLC38A4, SLC41A1, SLC44A3, SLC44A4, SLC46A3, SLC48A1, SLC4A4, SLC7A11, SLC7A2, SLC8A1, SLC8A3, SLC9D1, SLCO5A1, SMAD5, SMARCA2, SMARCC2, SMC2, SMC3, SMC4, SMC6, SMCR8, SMG5, SMIM10L1, SMOC1, SMPD3, SMURF2, SNAPIN, SNURF, SNX25, SNX3, SOCS1, SOCS3, SOD1, SON, SORT1, SOX4, SP4, SPAG9, SPATS2L, SPECC1L, SPG11, SPIN1, SPOCK1, SPPL2B, SPRED3, SPTY2D1, SQSTM1, SRCAP, SREK1, SRF, SRP19, SRP9, SRPRA, SRSF1, SRSF10, SRSF3, SRSF5, SRSF7, SS18, SSR3, SST, SSX2IP, ST6GALNAC5, STAG1, STAG2, STAMBP, STARD13, STAT1, STAT4, STAT5A, STAU2, STBD1, STEAP2, STK39, STMN1, STMN3, STOM, STRN, STUB1, STX17, STXBP5, SUGP2, SUMF2, SUN1, SUPT16H, SURF2, SUZ12, SYNC, SYNE1, SYNE2, SYNJ1, SYPL1, SYT1, SYT11, TACC2, TACC3, TAF15, TAF1A, TAF1D, TAF2, TAF5L, TAF9, TAOK2, TAP1, TAP2, TAPBP, TAPBPL, TARS1, TASOR, TBC1D15, TBL1XR1, TBL2, TCEAL8, TCEANC2, TCERG1, TCF20, TCF25, TCF4, TDRD9, TEN1, TENM3, TEP1, TESC, TFF3, TGFBR3L, THAP6, THBD, THOC2, THRB, THUMPD2, TIA1, TICAM2, TIFA, TJAP1, TJP2, TKFC, TLE4, TMA16, TMBIM6, TMCO1, TMED6, TMEM125, TMEM130, TMEM132D, TMEM140, TMEM14A, TMEM150A, TMEM154, TMEM161B, TMEM165, TMEM176A, TMEM176B, TMEM187, TMEM192, TMEM259, TMEM260, TMEM37, TMEM45B, TMEM54, TMEM63B, TMF1, TMPO, TMX2, TNFAIP3, TNFRSF11B, TNFRSF12A, TNFSF10, TNK2, TNR, TNRC6A, TNRC6B, TNRC6C, TNS2, TOB2, TOM1, TOP2A, TOP2B, TOX4, TPR, TPX2, TRAF6, TRAPPC11, TRAPPC5, TRIB1, TRIM23, TRIM25, TRIM27, TRIM35, TRIM38, TRIM56, TRIM66, TRIOBP, TRIP10, TRMT13, TRMT5, TRMU, TRNP1, TROAP, TSC22D2, TSHR, TSHZ2, TSLIG2, TSNAX, TSPAN1, TSPAN13, TSPAN2, TSPAN33, TTBK2, TTC14, TTC19, TTC23, TTYH3, TUBA1A, TUBB2B, TUBB4B, TUBD1, TUBG2, TWF1, TXNDC12, TXNIP, TXNL4A, TYMP, UACA, UBE2C, UBE2D3, UBE2K, UBE2S, UBE2W, UBLCP1, UBTF, UBXN2A, UBXN2B, UCHL1, UFC1, UFL1, UGP2, UGT8, ULK1, UNC5B, UNC80, USF1, USP10, USP15, USP24, USP30, USP40, USP47, USP53, USP8, UTP14A, UTP25, UTRN, VAPA, VARS2, VCPIP1, VGF, VIM, VMA21, VMP1, VPS13D, VPS35, VPS45, VPS54, VRK2, VSTM2L, VWA5A, VWDE, WASHC2A, WASHC5, WBP2, WDFY1, WDFY3, WDR3, WDR75, WDR82, WDR89, WIPI2, WNK1, WSB1, XIAP, XPA, XRCC5, XRCC6, YIPF4, YY1, ZBED8L, ZBTB38, ZBTB49, ZC3H10, ZC3H12A, ZC3H13, ZC3H14, ZC3H4, ZC3H6, ZC3H8, ZCCHC10, ZCCHC2, ZCCHC3, ZCCHC4, ZCCHC9, ZER1, ZFHX3, ZFP30, ZFP36, ZFR, ZFYVE16, ZFYVE27, ZNF124, ZNF154, ZNF200, ZNF207, ZNF226, ZNF23, ZNF264, ZNF281, ZNF286A, ZNF317, ZNF318, ZNF33A, ZNF346, ZNF347, ZNF37A, ZNF383, ZNF384, ZNF431, ZNF445, ZNF462, ZNF480, ZNF503, ZNF507, ZNF511, ZNF512, ZNF524, ZNF532, ZNF540, ZNF573, ZNF587, ZNF608, ZNF609, ZNF618, ZNF621, ZNF638, ZNF671, ZNF696, ZNF709, ZNF718, ZNF721, ZNF740, ZNF75A, ZNF766, ZNF773, ZNF776, ZNF780B, ZNF782, ZNF786, ZNF793, ZNF813, ZNF827, ZNF830, ZNF84, ZNF91, ZNHIT2, ZRANB2, ZSWIM6, ZXDC, ZZEF1
Column: media-1.xlsx-ST6_T1D_Differential_Expression-Unnamed_1
Caption: We downloaded single cell RNA-seq (scRNA-seq) data from 67 donors available in PANC-DB (**Supplementary Table 1**)

Paper: PMC9915747
